Paper: PMC10140060
Source: Rummagene, which extracts columns of genes from supplementary tables. Genes are given as human symbols even where the study used another organism, and not in the table's order.

Column: 41598_2023_33277_MOESM1_ESM.doc-0-GLYATL1B
Caption: genes cluster in the treat group and some in the control group. Treat: PHGDH, CTP**S2**  Supplementary Tables
Genes (6): CPS1, CTPS1, GFPT1, GLS2, PHGDH, SIRT4

Column: 41598_2023_33277_MOESM1_ESM.doc-0-ASL
Caption: genes cluster in the treat group and some in the control group. Treat: PHGDH, CTP**S2**  Supplementary Tables
Genes (6): ASNS, ASNSD1, GLS, LGSN, PFAS, PPAT

Column: 41598_2023_33277_MOESM1_ESM.doc-0-GMPS
Caption: genes cluster in the treat group and some in the control group. Treat: PHGDH, CTP**S2**  Supplementary Tables
Genes (5): ARHGAP11B, GFPT2, GLYATL1, MECP2, NR1H4

Column: 41598_2023_33277_MOESM1_ESM.doc-0-GLUD1
Caption: genes cluster in the treat group and some in the control group. Treat: PHGDH, CTP**S2**  Supplementary Tables
Genes (5): CAD, CTPS2, GLUL, NIT2, SLC38A1

Column: 41598_2023_33277_MOESM1_ESM.doc-1-ID
Caption: genes cluster in the treat group and some in the control group. Treat: PHGDH, CTP**S2**  Supplementary Tables
Genes (17): ARHGAP11B, ASL, ASNS, ASNSD1, CTPS2, GFPT1, GLS, GLS2, GLUL, GLYATL1, LGSN, MECP2, NIT2, NR1H4, PFAS, PHGDH, PPAT

Column: 41598_2023_33277_MOESM1_ESM.doc-2-Gene
Caption: genes cluster in the treat group and some in the control group. Treat: PHGDH, CTP**S2**  Supplementary Tables
Genes (25): ARHGAP11B, ASL, ASNS, ASNSD1, CAD, CPS1, CTPS1, CTPS2, GFPT1, GFPT2, GLS, GLS2, GLUD1, GLUL, GLYATL1, GMPS, LGSN, MECP2, NIT2, NR1H4, PFAS, PHGDH, PPAT, SIRT4, SLC38A1

Column: 41598_2023_33277_MOESM1_ESM.doc-3-LCMT1
Caption: genes cluster in the treat group and some in the control group. Treat: PHGDH, CTP**S2**  Supplementary Tables
Genes (10): AHNAK, ATP5PD, BNIP3, C5orf22, FAXC, PRKX, STK38, TNS1, WWC3, ZNF184

Column: 41598_2023_33277_MOESM1_ESM.doc-3-CHD7
Caption: genes cluster in the treat group and some in the control group. Treat: PHGDH, CTP**S2**  Supplementary Tables
Genes (11): CCKBR, HSPB3, ITPRIP, MAP3K6, MLLT6, PEX11B, PTBP1, SPHKAP, SRGAP1, WASF1, ZHX3

Column: 41598_2023_33277_MOESM1_ESM.doc-3-C15orf52
Caption: genes cluster in the treat group and some in the control group. Treat: PHGDH, CTP**S2**  Supplementary Tables
Genes (11): CAVIN1, EZR, ITPKB, MRTFB, NAP1L5, NPTX2, PCSK1, PLXNB1, RAPGEF3, SLC25A18, TUBB2A

Column: 41598_2023_33277_MOESM1_ESM.doc-3-SLITRK1
Caption: genes cluster in the treat group and some in the control group. Treat: PHGDH, CTP**S2**  Supplementary Tables
Genes (11): ATP6V1E1, CISD1, CTDSP2, FBXW4, LAMA5, NDUFAB1, NINJ1, PLIN4, RIPOR3, SLC16A14, TMEM216

Column: 41598_2023_33277_MOESM1_ESM.doc-3-TMEM150A
Caption: genes cluster in the treat group and some in the control group. Treat: PHGDH, CTP**S2**  Supplementary Tables
Genes (10): ATP5MG, CALD1, CFLAR, GSDMD, INPP5D, KRT222, NFKBIA, NME3, RTN4, TEAD2

Column: 41598_2023_33277_MOESM1_ESM.doc-3-TRABD
Caption: genes cluster in the treat group and some in the control group. Treat: PHGDH, CTP**S2**  Supplementary Tables
Genes (10): ADCYAP1, EZR, FYCO1, ITSN1, MRPS30, NOTCH1, NRN1, PDGFRB, PFN2, SLC15A3

Column: 41598_2023_33277_MOESM1_ESM.doc-4-AKT1
Caption: genes cluster in the treat group and some in the control group. Treat: PHGDH, CTP**S2**  Supplementary Tables
Genes (137): ABRAXAS2, ACSL4, ACVR2A, ACYP1, ADAM17, AKAP11, ALX1, ARAP1, ARL2BP, ARSK, ASPH, AVPR2, BMPER, BRPF1, CAPRIN1, CCDC126, CD151, CDC42SE2, CKAP5, CLIP2, CLK3, COQ10B, COQ8B, CPLANE1, CRACR2B, CSTF3, CTDSP1, DCAF11, DCAF4, DFFA, DGCR6, DGKI, DHX37, DIS3L2, DSCAM, DTX1, DYRK1A, EDRF1, EEF1E1, EFCAB7, EFNA4, EVI5L, FAM153A, FAM53B, FASTKD5, FHL2, FOSL2, GAS2L3, GLT8D2, GPR19, HCCS, HIVEP1, HS6ST2, IFIT1, IGDCC3, IMP3, INF2, INTS13, JAGN1, JAK2, KLHL7, LGMN, LRP5, LRRC40, LZTS2, MAN1C1, MAT2B, MBIP, MEX3A, MMS19, MOV10, MRPS21, MTERF3, MUTYH, MYADM, NDUFAF4, NGLY1, NHLRC3, NT5C3A, OCRL, ORC4, ORMDL3, PCSK4, PDCD2L, PDCD6IP, PGBD1, PHF19, PIGB, PIGN, PJA1, PLXND1, POMGNT1, PPP4R4, PRDM10, PSMA4, QPCT, RAB11A, RAD51C, RANBP1, RBM11, RDH14, REPS1, RNASEH2C, RPAIN, RPS6KB2, RTKN, SEC24D, SERPINB6, SGK3, SIGIRR, SLC19A2, SMAP1, SMPDL3A, SNTG1, SRSF12, SYDE2, TBC1D19, TBK1, TGFB1I1, TMEM207, TOX3, TRAPPC13, TTC23, TXN2, TXNDC16, UBE2F, UBE3C, UBXN1, UCP3, URM1, VAMP4, YTHDC2, ZDHHC21, ZNF331, ZNF688, ZNF766, ZSCAN32

Column: 41598_2023_33277_MOESM1_ESM.doc-4-RIC3
Caption: genes cluster in the treat group and some in the control group. Treat: PHGDH, CTP**S2**  Supplementary Tables
Genes (147): ACSF2, ACTN2, ACTR6, ADCY4, AKAP6, ALS2, ANKRD35, APP, ARHGAP4, ARID3B, ARL1, ARL6IP1, ARMCX5, ARV1, ASB1, ATP5MG, ATP6V1H, B4GALT5, BAP1, C12orf76, C5, C6orf120, CCND3, CD200, CD68, CEP15, CHL1, CHMP1A, CHN1, CLTA, COX5A, COX6C, CRTC3, CUL2, CXADR, CYP11A1, DDX25, DERL1, DGCR6L, DHX36, DNAJC12, DYNLT3, EBNA1BP2, EHD2, EIF4E3, FBXO3, FCRLB, FCSK, FERRY3, FHL1, FHOD3, FIZ1, FOXJ2, FTO, GGCT, GPR137, GSPT2, GUCD1, H1-1, HADHA, HEATR5B, HMGCLL1, HSF2, IBA57, IER3IP1, IFI35, INHBB, KBTBD6, KLHL9, LANCL2, LIMS2, LRRC14, LRRC46, MAP2K7, MDH2, MFN2, MGAT1, MSRB1, MTPN, MVB12A, MZT1, NELFE, NIF3L1, NME3, NOTCH4, NUP42, OGT, PDHX, PFKFB4, PFN2, PGAP1, PGAP4, PHTF1, PLEKHA4, PLEKHH3, PODN, PRMT6, PRPS1, PRRG2, PSMC2, PXYLP1, RAB22A, RASSF4, RNF38, RWDD2A, SARAF, SCPEP1, SCUBE2, SLC29A4, SLC35A1, SLC6A15, SLC6A8, SMYD3, SRSF2, ST6GALNAC6, STARD3, STXBP5, SUSD1, TIMM23, TM2D3, TMEM120A, TMEM245, TNFSF14, TOR1A, TPD52L2, TRAPPC11, TRIM37, TSPAN9, TTC19, UBA5, UBE2M, VPS37B, VTA1, WDR7, WDSUB1, YARS2, YTHDF2, YWHAZ, ZBTB42, ZBTB46, ZDHHC17, ZMYM4, ZNF184, ZNF385B, ZNF444, ZNF526, ZSCAN18

Column: 41598_2023_33277_MOESM1_ESM.doc-4-FAM135B
Caption: genes cluster in the treat group and some in the control group. Treat: PHGDH, CTP**S2**  Supplementary Tables
Genes (132): ABCB7, ANKMY2, ANKRD46, ARAF, ARGLU1, ASAP3, ATP2A2, ATP6V1D, BEND6, CADM4, CALD1, CD47, CDC40, CEP41, CFAP410, CHST6, CIB2, CITED2, CLDND2, CMAS, CNRIP1, CSRNP2, DNM1L, DYNLL1, EFEMP2, ERCC5, ERLEC1, FAM110A, FIBCD1, FZD3, GET1, GPR22, GPR37L1, GPRASP2, GSDMD, HENMT1, HLF, HOXB6, IL4R, ISCA1, ITFG1, JPT1, KHSRP, KLHDC2, LCAT, LDHA, LIME1, LSM11, LUZP2, LZTFL1, MAP3K6, MAPK6, MAPKAPK3, MIDN, MLLT6, MOB4, MRPS30, MXD4, MYOM1, NAV3, NDFIP2, NEU4, NHERF1, NPEPL1, NPTN, NR1H3, NR2F1, NSF, OR2T11, OSBPL10, PAM, PCMT1, PEX11B, PIGQ, PIK3CB, PITHD1, PLIN4, PMPCB, POU2F1, PPP1R1A, PSMG1, PTH1R, PWWP3B, RAB6A, RANBP6, RAPGEF2, RASD1, REEP5, RETREG1, RHOC, RND2, RPN2, RRAGA, SCHIP1, SDK2, SEC61A1, SETX, SFXN5, SGIP1, SLC27A1, SLC44A2, SLX4IP, SPACA6, SPC24, SPHKAP, SPOUT1, STARD8, STXBP5L, SUB1, TBL1X, TBPL1, THOC2, TM9SF2, TMC6, TMEM219, TMEM222, TMEM35A, TP53I13, TSPAN33, TSPYL5, TSSC4, TUBA1A, TXLNA, UCHL5, WHAMM, ZC3H15, ZDHHC23, ZHX3, ZNF462, ZNF787, ZNF827, ZRSR2

Column: 41598_2023_33277_MOESM1_ESM.doc-4-CLDN5
Caption: genes cluster in the treat group and some in the control group. Treat: PHGDH, CTP**S2**  Supplementary Tables
Genes (143): AASDHPPT, ANKRD33, AP1G1, APOO, ARHGAP20, ATP5MJ, ATP6AP2, AUH, B3GNT6, BEX2, BEX4, BEX5, BTBD8, C12orf43, C14orf93, CAP2, CAVIN1, CBLN4, CDH13, CHGB, COX19, CPNE4, CPNE8, CUEDC1, DCLK1, DDX27, DENND4C, DIRAS2, DPM1, DPYSL2, DYNC1I1, EIF5B, ELMOD1, EML3, EPB41L3, EPHA4, ERICH3, FAM3A, FAM3C, FBXO34, GABRA5, GLRB, GNG2, GPRASP3, GPT, HDAC6, HOXD3, HPRT1, ISCU, ITPR1, KITLG, KPNA1, LONRF2, LRFN5, LRP11, LRRC4C, MAGEL2, MAL2, MAP3K11, MEAF6, MOAP1, MRAP2, NAP1L2, NAP1L3, NAPEPLD, NCOA7, NDUFAB1, NDUFS5, NDUFS7, NDUFV2, NECAB1, NEFM, NEK6, NELL1, NELL2, OMG, OR9A4, OXR1, P3H4, PACSIN3, PGRMC1, PLEKHO1, PLPPR4, PLXNB1, PNMA2, PNMA8A, PPIAL4A, PPP1R14B, PRDM9, PREPL, PRKCB, PRNP, PTDSS1, RAB13, RAPGEF3, RAX2, RBM14, RGL3, RGS4, RGS7, ROM1, RTCA, RTN1, SACK1F, SAMD15, SC5D, SCG2, SCN2B, SERPINI1, SFMBT2, SLC25A39, SLC35G6, SLC4A1AP, SLC8B1, SMIM43, SNCA, SYT1, TAFA2, TAGLN3, TBC1D9, TM2D2, TMEM14A, TMOD1, TNFRSF10C, TP53BP1, TRIM41, TSPAN13, TSPYL1, TTC33, TTC38, TUBB2A, TUSC3, TUT7, UBA7, UCHL1, YWHAB, YWHAG, ZBTB21, ZBTB7A, ZCCHC12, ZCCHC24, ZNF672, ZNF786

Column: 41598_2023_33277_MOESM1_ESM.doc-4-DRG1
Caption: genes cluster in the treat group and some in the control group. Treat: PHGDH, CTP**S2**  Supplementary Tables
Genes (134): ACTR10, ADGRB3, AGO2, APPBP2, AQP11, ARHGAP32, ATP1A1, ATP6V1G2, B3GALNT1, B4GALT4, BNIP3, BST2, BTBD10, CBLN2, CCDC9B, CDK14, CENPB, CFAP36, CFLAR, CLRN1, CNTN3, COPA, CSPG4, CTPS1, DGAT1, DNAAF2, DNAJB2, DNAJC19, DNM3, DOCK3, EEIG2, EID2, EIF1B, EPHX4, ERI3, EZR, FAM234B, FBXO28, FEZ2, FKBP8, FXYD5, GABARAPL1, GFPT1, GLRX, GNL1, GOPC, GPR137C, GRIN2C, HERC1, IARS1, INPPL1, INSIG2, IRAG2, IRX1, JAZF1, KRCC1, LANCL1, LFNG, LLPH, LMNA, LPCAT3, LRCH4, LYL1, MED22, MRPL3, N4BP2L1, NBEA, NDE1, NECAP1, NRXN1, OAT, OLFM3, OPN3, PCDH17, PCDH20, PCLO, PDIK1L, PIAS4, PIEZO1, PIP4K2A, PNMA1, PPP3CA, PRUNE2, PUM2, RAB3GAP2, RASAL3, RBBP5, REV1, RGS7BP, RMC1, RPS6KC1, RTN4, SCN3B, SCOC, SHMT2, SKIC3, SLC25A10, SLC25A12, SLC25A18, SLC25A29, SLC25A4, SLC7A5, SMYD2, SNX6, SP1, SPIDR, STAMBPL1, SYBU, SYNJ2BP, TCEAL6, TFB2M, THNSL1, TMEM237, TMX3, TNIP1, TOMM20, TRABD, TSNAX, TSPAN7, UBE2N, UBR3, UBXN2A, UQCRC2, USP15, VASN, VDAC1, VPS35, WDR37, XAF1, XK, YEATS2, YPEL5, ZNF25, ZNF791

Column: 41598_2023_33277_MOESM1_ESM.doc-4-C6orf142
Caption: genes cluster in the treat group and some in the control group. Treat: PHGDH, CTP**S2**  Supplementary Tables
Genes (140): ABCE1, ACACB, AGK, ANKRD13C, ARID4B, ARL6IP5, ARMCX1, ATF6B, ATOSB, ATP5F1B, ATP5PD, BBC3, BBS4, BMPR2, BPNT2, BTBD3, C5orf22, CALM2, CAPRIN2, CCNH, CD79A, CD82, CDH10, CDO1, CIBAR1, CLCN7, CNNM3, COPS3, COX6B1, CSAD, CTDSPL, DACH2, DCAF6, DCXR, DDX1, DLC1, DMXL2, DPY19L1, DYNLT2B, EIF4A2, EPS15, EXTL2, FASTKD2, FBXW4, FGF23, GATD1, GLCE, GOLT1B, GOT1, GPC6, GPM6A, HECTD1, HECTD4, HERC3, HOMER3, ID2, IFI27L2, IPO5, KCNN3, KIFBP, KLHL12, KPNA3, LMBR1, LRP3, MAP2K1, MAP3K10, MAP3K3, MAPK9, MARF1, MBLAC2, MKRN2, MOB3A, MORF4L2, MRPL32, MTCH1, MTMR4, MTX2, MUC1, MYO9B, NIBAN2, NOP14, NRCAM, NSMF, NTNG1, NUDT16, NUDT21, OPA1, P2RY11, PAFAH1B1, PHLPP2, PLEKHO2, PM20D1, PPP2CA, PREP, PRR14, PTBP1, QNG1, RAB11FIP4, RALGAPA1, RAMP1, RELCH, RIMBP2, RRAGB, RRBP1, SATB2, SEH1L, SERBP1, SIX5, SLBP, SLC16A14, SLC25A46, SLC39A10, SLITRK1, SNRPN, SNX22, SPNS1, SRPK1, SRSF3, STAM, STAU2, STEAP2, TADA1, TAMM41, TANC2, TCEAL1, THYN1, TMEM115, TMEM156, TMEM91, TRIM56, TRMT10C, UBE2T, UBQLN1, UBQLN2, VASH1, WASL, WFS1, ZFAND5, ZNF296, ZSWIM4

Column: 41598_2023_33277_MOESM1_ESM.doc-5-BNIP3
Caption: genes cluster in the treat group and some in the control group. Treat: PHGDH, CTP**S2**  Supplementary Tables
Genes (5): ATP5PD, C5orf22, NME3, PFN2, ZNF184

Column: 41598_2023_33277_MOESM1_ESM.doc-5-FBXW4
Caption: genes cluster in the treat group and some in the control group. Treat: PHGDH, CTP**S2**  Supplementary Tables
Genes (5): MAP3K6, PEX11B, PTBP1, SPHKAP, ZHX3

Column: 41598_2023_33277_MOESM1_ESM.doc-5-CALD1
Caption: genes cluster in the treat group and some in the control group. Treat: PHGDH, CTP**S2**  Supplementary Tables
Genes (5): EZR, GSDMD, PLIN4, RTN4, TRABD

Column: 41598_2023_33277_MOESM1_ESM.doc-5-RAPGEF3
Caption: genes cluster in the treat group and some in the control group. Treat: PHGDH, CTP**S2**  Supplementary Tables
Genes (5): CAVIN1, EZR, PLXNB1, SLC25A18, TUBB2A
